Paper: PMC9738375
Gene lists read by software from the paper's tables and supplementary files (Rummagene). Names were converted to human gene symbols, whatever the organism studied; row order is not kept.

Column: ijms-23-14742.pdf-0-Symbol
Genes (10): FGF21, SLC15A3, TXK, HSH2D, BST2, SGCZ, KCNH4, NUPR1, S100A2, RBPMS

Column: ijms-23-14742.pdf-3-Symbol
Genes (5): CALB2, RBPMS, CYP24A1, DAB2, CTNND2

Column: ijms-23-14742.pdf-4-Symbol
Genes (6): PTGER4, DTNA, SLFN11, PPP1R1C, SCN3A, TP63

Column: ijms-23-14742.pdf-6-Symbol
Genes (10): HOXD8, MYL7, ROBO2, PPP1R1C, HOXD9, SSUH2, NFATC1, GABRA2, CDH6, FGF12

Column: ijms-23-14742.pdf-7-Symbol
Genes (5): NRP1, DAPK1, JAG1, SNTG1, ERICH3
